Paper: PMC12022754
Source: Rummagene, which extracts columns of genes from supplementary tables. Genes are given as human symbols even where the study used another organism, and not in the table's order.

Column: gkaf346.nxml-Table_1-Gene
Genes (15): SCN2A KCNT1 ASXL3 SAA1 TNPO2 TUBB4A CLN3 FUS ELP1 FLVCR1 CHCHD10 ATN1 SERPINI1 KIF1A ATM
